Paper: PMC3946809
Source: Rummagene, which extracts columns of genes from supplementary tables. Genes are given as human symbols even where the study used another organism, and not in the table's order.

Column: v1.xml-Table_1-IgSF1
Genes (24): CD226, CD28, CD80, CNTN2, DCC, FGFR1, FGFR2, FGFR3, HLA-F, ICAM1, ICAM3, L1CAM, MERTK, NECTIN3, NRG1, NTRK1, NTRK2, PVR, ROBO1, SIRPA, TYRO3, UNC5A, UNC5B, VCAN

Column: v1.xml-Table_1-IgSF2
Genes (25): AXL, CD86, CTLA4, FCGR1A, FGFR2, FGFR3, FGFR4, ICAM2, ICAM3, ICAM5, L1CAM, NCAM1, NECTIN2, NECTIN3, NECTIN4, NEO1, NFASC, NRG2, NTRK2, NTRK3, ROBO2, SIRPG, TYRO3, UNC5B, UNC5C
